Paper: PMC13554477
Source: Rummagene, which extracts columns of genes from supplementary tables. Genes are given as human symbols even where the study used another organism, and not in the table's order.

Column: v1.xml-Table_4-Indicator
Genes (5): AKR1B10, ALB, F2, GPC3, TG
